Paper: PMC11881563
Gene lists read by software from the paper's tables and supplementary files (Rummagene). Names were converted to human gene symbols, whatever the organism studied; row order is not kept.

Column: aac.00785-24-s0003.xlsx-Table_Legends-Table
Genes (18): FAU, HTR1E, RPS13, RPS15, RPS16, RPS17, RPS18, RPS19, RPS20, RPS21, RPS23, RPS24, RPS25, RPS26, RPS27, RPS28, RPS29, RPS5
